Paper: PMC8727699
Gene lists read by software from the paper's tables and supplementary files (Rummagene). Names were converted to human gene symbols, whatever the organism studied; row order is not kept.

Column: DataSheet_1.docx-5-Upregulated_DEGs
Caption: quantitative PCR validation, while 3 dpi oral swabs were used for viral quasi-species characterization (**Supplementary Tables 1A-D**)  Click here for additional data file
Genes (16): ANAPC10, ANKRD54, BLOC1S6, EPB42, HBA1, HBM, HEMGN, MFSD2B, NARF, NT5C3A, R3HDM4, RHAG, RHCE, RRAD, SAT1, SLC25A37

Column: DataSheet_1.docx-5-Downregulated_DEGs
Caption: quantitative PCR validation, while 3 dpi oral swabs were used for viral quasi-species characterization (**Supplementary Tables 1A-D**)  Click here for additional data file
Genes (11): ADGRG1, ADRB3, CYTH4, DGKG, FGF14, ITGBL1, PGF, PLAU, SLC24A4, TNFRSF1A, VCAM1
